Paper: PMC6906856
Gene lists read by software from the paper's tables and supplementary files (Rummagene). Names were converted to human gene symbols, whatever the organism studied; row order is not kept.

Column: OMCL2019-3403264.nxml--Unnamed_0
Genes (6): SOD1, MPO, PC, LPO, CAT, FUT1
